Paper: PMC9780620
Gene lists read by software from the paper's tables and supplementary files (Rummagene). Names were converted to human gene symbols, whatever the organism studied; row order is not kept.

Column: 41467_2022_35590_MOESM4_ESM.xlsx-Supplementary_Figure_12b-Unnamed_2
Genes (13): CALCA, CCL2, CCL5, IL10, IL13, IL17A, IL2, IL3, IL4, IL5, IL6, IL9, TNF
